Gene lists read by software from the paper's tables and supplementary files (Rummagene). Names were converted to human gene symbols, whatever the organism studied; row order is not kept.

Genes (17): NPPA, PKP2, SCN2B, DSP, HCN4, MYBPC3, ANKRD1, FHL2, GATA4, LMNA, ANK2, TTN, GJA5, KCNJ2, FLNA, CTNNA3, KCNE3
Column: ijms-25-11976.nxml-Table_3-Gene

Paper: PMC11593843
